Paper: PMC8662541
Source: Rummagene, which extracts columns of genes from supplementary tables. Genes are given as human symbols even where the study used another organism, and not in the table's order.

Column: fcell-09-761350.nxml--Gene
Caption: eventually obtained. The names and the coefficients of the prognostic genes were listed in **Table1**  The names and the coefficients of the prognostic genesANO6CEBPBTMEM173TXNIPVIM
Genes (5): ANO6, CEBPB, STING1, TXNIP, VIM
